Paper: PMC11034571 (part 1 of 2)
Source: Rummagene, which extracts columns of genes from supplementary tables. Genes are given as human symbols even where the study used another organism, and not in the table's order.

Column: kyad007_suppl_Supplementary_Table_S1.xlsx-Lung_ILC_clusters-Unnamed_6
Genes (2439): C11orf58, NRM, TPST2, CCDC85B, MARCHF6, UBE2T, RPL18A, IPO11, NONO, PKMYT1, DYNLT1, RPL3, LSM1, KDM4B, GZMA, CALM2, TNFRSF9, DPP3, RPS8, RABEP1, ELP5, CPAP, LAIR1, SANBR, FOSB, TTC17, KLRD1, RNF125, PFKL, LYSMD2, SRSF2, MPG, MARCKSL1, VTI1B, OST4, CMPK1, FEN1, RBM6, KIF2A, GAPDH, NHP2, PDIA3, CCNL1, ZFY, PTP4A2, EIF2S1, HSPA8, CSF2, AURKB, HNRNPA0, EIF1AX, CD48, KIF20B, PEBP1, SUN2, CD2BP2, GLRX, ARMC6, CCNG2, HAT1, EEF1A1, GPR82, CERK, ARHGAP11A, RAB11B, ZNF32, S1PR4, ANKRD11, H1-2, F8A1, POLR2E, RRM2, IL32, SMIM19, CD69, CENPM, NCAPH2, FAM76B, ARL6IP1, VBP1, NDUFS3, RNF187, EMP3, NFE2L2, AKAP7, TDP1, TKT, NNT, RPS9, RPLP0, TUBA1C, PYCARD, NDUFA5, DNAJA1, TPR, RACGAP1, TSPO, UTP11, ADIPOR1, RAD51AP1, ESYT2, RPS27A, VIM, RFC3, ACAT2, TIMP1, CEP152, NOP10, OSTC, CENPK, HSD17B4, PRKDC, NSD3, RPS5, THOC7, CIRBP, ZNF593, GTF3A, SSH1, CENPF, SUMO2, RPL22L1, SFMBT1, SMC4, CDC23, SUPT3H, CCT4, SELENOS, POGLUT3, TEDC1, IMPDH2, ZWINT, BUB1, NDUFAF3, CCT8, ARPC5, PDZK1, SRI, POLR3K, GPR183, PDIA6, DENR, IRF9, CFAP36, DBI, TIPARP, ARL4C, PFDN5, POP7, CMC1, MAFG, PMAIP1, ARPC4, YEATS4, MRPL51, RAN, EFHD2, RBMX, MBOAT7, MRPL28, KDM6B, FANCD2, TLE4, BIRC5, CBX5, PDCD6, EDF1, ATP6V1E1, ECH1, PSMB10, NENF, AHNAK, SRSF4, NDUFS4, SPAG7, NKG7, ID2, PA2G4, ICAM1, CLEC2D, SNRPC, GMFG, PPIA, CAMLG, ALYREF, CHST12, AAGAB, PSMD1, ARPC3, JUND, RFWD3, ARAP2, GPX4, WDHD1, ODF2, SLC25A3, FAM107B, PCM1, PTPN4, KRAS, JMY, DHFR, RFC4, DNAJB1, SGO2, COX8A, TACC1, APOBEC3G, GANAB, TRAF7, CD58, MRPL13, SEPTIN1, PRF1, DSEL, HSP90AA1, NCF1, TUBA1A, ESCO2, RORA, CLIC3, NCAPH, SRM, SLIRP, RPL23, MT2A, PPP2CA, MTDH, PRDX1, NSMCE1, RPL12, PSMC3IP, BID, COX6A1, KLHDC4, COPS3, FDPS, MRPL20, GFUS, HNRNPM, SDHA, P4HB, GIMAP1, ARL6IP5, APRT, METTL22, MRPL33, EIF4G1, TSHR, TTF1, RPL39, RTF2, CNP, MCUR1, PPP1R15A, TESPA1, ACIN1, MT-ND5, DUSP6, MRPL57, CDK19, ARHGDIB, HNRNPA2B1, IMMT, SLFN5, ATP8B4, PKM, ARPP19, DCAF7, TMEM14C, HINT2, PSMG3, RPL7A, SRP14, H2AZ1, UNG, LSM5, LMAN2, NFKB2, KRT86, PIM1, DUSP4, DYNLL2, TRAM1, SCP2, RIF1, ATP2B1, ATP1A1, FURIN, GLRX3, GOLGA4, UCP2, ICOS, ZEB2, GGCT, CASP4, MRPL47, ITGAL, PEPD, HERPUD1, PSMB4, RGPD5, SRRM2, COX7A2L, TAGAP, POLA1, POLR2L, PIN1, TAF15, TMEM63A, MBD2, BCL2L12, CAST, IMP4, CAPRIN1, FMNL1, PYHIN1, FAAP20, FYN, GTF3C5, COTL1, ALOX5AP, CHMP5, GATA3, GYG1, ATP6AP2, MAP3K1, NCOR2, RBBP8, MELK, PCID2, FYB1, HAUS2, MSRB3, OAZ1, GNB2, NDUFC1, REX1BD, ARID4B, SCPEP1, BATF, ORC3, R3HDM4, MRPL23, GNAI2, MTHFD2, ZFP36L1, ZDHHC12, PCBP2, NCALD, CDCA7L, CAPG, METTL4, CTPS1, LBH, DDAH2, EML4, EPRS1, PPIB, TOR3A, MCM4, MRPS6, RPA3, CDK5RAP2, STARD3NL, MRPL3, ECHS1, NSD1, PSMD8, ELAC2, DCLRE1C, MT-CO1, UROS, MAD2L2, CBLB, CDK4, EXOSC8, SYK, RBPJ, HLA-DPA1, PNISR, METTL5, LAP3, FHL1, HLA-B, RUNX3, PRELID1, NMT2, KNL1, KPNA2, SASS6, FTH1, CCDC93, LCP2, ARGLU1, AKR1B1, NDUFA3, CCT6A, MMS22L, IL7R, CCND3, ABHD5, RAB11A, CLIC1, MSMO1, TIPIN, ORC6, TNFSF12, TMSB4X, HLA-A, DSCC1, WDR76, HPGDS, POLR2G, HMGCL, PSMD10, WDFY2, LAT, SEC11C, TOB1, SLX1A, ZNF654, RPS14, PRKACB, FAM89B, PNKD, NUCKS1, RPL27, RELB, GGH, C1orf122, BATF3, SLC1A5, LCP1, DCTPP1, PTGER4, APLP2, HLA-DRA, CASP3, CTDSP2, CBX3, SELL, ILK, HSPA1A, BRI3BP, TFG, MXD3, USP10, TLE5, ATP1B3, PHF5A, OTULIN, IGBP1, EEF1B2, ANAPC15, RPL26, SLA, KATNAL1, SMC6, SRP68, RPL41, AKAP9, CFLAR, TOMM40, SLC43A3, EIF3I, IFNG, RPS23, UBXN1, RANBP9, LCK, ATP5PO, PFN1, TFAM, EIF3M, ANKRD26, AP1S1, TRIB2, STK4, RPL21, MID1IP1, CAPZB, IRF8, CDCA2, SAP18, SNRPA, NDUFS8, NUP210, IRAG2, SSR2, FKBP1A, HNRNPH2, NUDT21, NOP53, B3GNT7, SMDT1, MAGOHB, PSMC5, ILF3, IFNGR1, ELOF1, MRPL4, RRP7A, TPGS2, CLPP, ANP32B, FRYL, RPLP2, ARPC1B, HELLS, HLA-E, ADA, C19orf53, CACNA1A, EIF3G, COMMD3, JUN, MRPL54, SUMO3, SF3A2, RPL31, CDC6, GMNN, RBFA, API5, TM7SF3, SLC25A6, YBX1, ELF1, EXOC6, MYCBP2, STX11, PTPN22, CKAP2, SMIM30, CCDC14, BCL7B, SREK1, IL4R, POLD3, PTGDR2, OAS3, IFIT3, ATF3, MRPL43, AKNA, CFAP20, PSME4, ARL4A, FIRRM, PXMP2, PFDN4, DDX5, TMEM258, PDAP1, SPC25, LTA4H, LTC4S, ATP6V0D1, HSBP1, PSMB3, SRSF3, PHGDH, INPP5B, ZNF672, METTL26, GSTP1, CCNI, UBALD2, CCL4, DHX9, MEA1, SUN1, MOB2, HNRNPD, FGR, MND1, H2AC6, NCOA7, SLC2A3, RABAC1, SLC7A1, PFDN1, NIT1, MAFF, CA2, VPS29, ATP5MC3, ATP5F1D, TNF, NUDC, ZMAT2, APOBEC3C, HEBP2, TAF5, H1-3, CENPX, ENO1, NAA10, KLF11, STRAP, HNRNPDL, KRT10, CMTM6, DDB2, CRELD2, ARID1A, TSPAN4, RBIS, RHEB, PRKAR1A, CBFB, TTC1, NDUFA2, TIMM29, SUPT16H, STX2, SSBP4, RGS10, PBXIP1, NFKB1, IGFBP4, TXNDC17, TBCA, DDX3X, TNFRSF4, TCF4, MOB1A, SCAF11, GART, RAD21, TAP1, KATNA1, TMEM230, EIF3A, NDUFS5, VAV3, RNF7, PCNT, SEC62, TARS1, PGP, CNOT10, GZMK, PDZD11, MTFR2, LMF2, ATP5PF, DDX50, PSMB5, HNRNPAB, RPL38, ANKRD44, UQCRQ, YWHAZ, CDC25B, TMPO, TCIRG1, MPZL3, EIF3F, THOC3, CD7, OXA1L, DNAJB14, CCNA2, CTNNAL1, ABTB1, ANXA2, CDV3, SERINC5, SRPRA, LEF1, NFU1, ELAPOR1, CHAF1A, SMC1A, CCND2, UBA52, KPNB1, TPM3, MPRIP, GPBP1, PPP5C, CENPL, RPL10, RPL6, RPL37A, IFI6, ALDOC, SIVA1, RALBP1, ROMO1, YPEL5, NCAPD2, SOCS2, TRMT112, ENPP1, ARL5B, LSM10, CENPE, HUWE1, E2F3, NUSAP1, MT-CYB, CLTA, PIN4, BOLA3, IDNK, PTP4A1, MRPL22, TIMM8B, HLA-DPB1, FBXO5, FANCI, SLBP, CYB5A, SNX3, METAP2, DAZAP1, RARG, KIFC1, PAICS, SMS, GTF3C6, MYL6, MRPL14, TESC, E2F1, ATP5MC1, S100A4, IFITM3, IMP3, ISCU, NRAS, PPP3CC, DBF4, TPMT, ATP5MK, MAF1, NACA, PLAAT3, NDUFB11, MCMBP, PDE4A, XRN2, HLA-DRB5, MASTL, ATP5F1E, KIF5B, RPL14, CXCL8, PRIM1, ERN1, NOSIP, HEBP1, PDCL3, NDUFAF1, TXLNA, SKA1, TXN, TIMM10, HDGFL3, ARL6IP6, SSRP1, CHCHD3, MT-ND1, RPS26, SAC3D1, FADS1, RPL37, NAMPT, IQGAP2, PPP1CC, CPNE3, PPM1G, DPM3, XRCC6, RPS4Y1, CAPNS1, ENOSF1, RPN1, RHOG, ATP6V1G1, CPSF3, DNAJC1, ARF6, UBE2R2, SRP9, KTN1, PCK2, RUVBL2, MPST, BCL2A1, TXNRD1, ESD, SNX6, MRPL42, USP48, CDKN2AIP, MAX, HEXA, CMTM7, UQCRH, HPGD, H3-3B, PPP4R3A, CBX1, SKAP1, CYB5B, SAMHD1, NR3C1, TYMS, PTPN6, DSTN, DYNLT2B, HNRNPF, GPSM2, TMED9, POLR2K, PLAAT4, UTP18, ITPA, PAK1, MPHOSPH9, TMEM256, NAE1, SIRAL2, ATAD5, LSM7, RGS18, RBM39, ZNF22, RSL24D1, NFATC2IP, CD300A, RPL30, FH, PSMB9, NR4A3, ATP6V1D, SENP6, RASSF1, PDCD5, NUDT5, EPSTI1, RACK1, MRPS33, HLA-DQB1, RPS15A, KLRG1, SAT1, PRPSAP2, GABARAPL2, RPL36AL, TLE1, PTPN7, RNMT, ZC3H8, ADAM10, IFRD1, ADI1, ANP32E, ARL2BP, HIRIP3, FUT8, ANAPC16, TMEM126B, IL2, RPS19, HP1BP3, PSMA1, CARD16, SNRNP25, RPL24, RHBDF2, IFI44, IPO9, PCLAF, PTPRC, TRIP13, COX5A, CD74, COA3, DDX21, VOPP1, MIS18A, GDE1, PAQR4, NAP1L1, PRDX6, CCDC18, NUP93, EIF2S3, HLA-F, ATP5MJ, CD63, CKLF, IFT25, GRK5, FBL, EVL, PSMB7, TUBGCP3, ELOC, RAP2B, PMS2, CFH, ETFB, MAP3K13, UFC1, HLTF, LAMTOR5, IFITM2, PPDPF, ECI1, METTL9, LIMS1, FIBP, SORL1, GOLGB1, GBP2, UBE2D3, UCK1, HSPH1, ST3GAL5, CDC20, HMGXB4, CCT7, PPID, TSEN15, KIT, CD3G, NDUFA6, PPIH, RAD9A, SRSF1, CTNNB1, NSD2, SNRPE, EIF4EBP1, BRD8, SLF1, VKORC1, BHLHE40, ZFP36L2, PRMT9, NABP1, NDUFB9, EIF2AK1, NUP107, TRAF3IP3, CCDC150, CYB5D2, TIMELESS, FAM111B, RPL15, TNFSF13B, SH3BP5, CYC1, SNRPD3, MRPL55, GCC2, ATP5MF, TMA7, TCEAL8, ZAP70, CAPN2, RPS29, CD83, RILPL2, PHB2, CCL5, PGAM1, EIF3H, TMBIM6, THYN1, RBM17, UQCRC2, SAMSN1, SPAG5, CFAP97, SYNJ2, RPS11, SET, VDAC3, RFC1, RBM42, GOLGA8A, PILRB, ROGDI, UBE2J1, INTS11, NIBAN1, ELOB, SAMD1, SKA3, UFD1, PGLS, RESF1, RFC2, RPS12, CASP8AP2, DGKD, COX4I1, ISG20, PDS5A, RPS7, IFITM1, CDCA7, PDCD4, RNF126, C1orf56, REL, YME1L1, MAGED2, MAP3K8, SHMT2, ERO1A, DPM1, IRF7, NDUFA1, CENPN, CHST11, HNRNPA3, VAMP8, POLR2I, ANP32A, LIG1, GUK1, NBEAL1, MRPL15, MRPS34, TMEM59, CXCR4, KRT1, GNLY, PTGER2, TEX30, E2F2, MDH2, KDM2A, UBE2A, ASF1B, DTYMK, FAM43A, NR4A2, DPY30, PSME1, POLA2, GLG1, DRAP1, ST13, SYPL1, KHDRBS1, SERPINB1, RPLP1, BLVRA, PRMT1, RBM38, ANTXR2, FOSL2, HNRNPUL2, TUBB4B, ARHGAP5, NDUFB6, TTF2, FAM111A, PHLDA1, CYCS, PRDX5, ARHGDIA, UBL4A, UBL7, ANXA1, CHCHD2, DDT, GTSE1, CWC22, KIF15, LMNA, SLF2, NDUFB10, AAMP, HACD3, NBDY, SELENOW, PDLIM5, RPL34, ARL2, MZT2A, MT-ND2, RPL13A, SAFB, SLC5A3, DHX15, IDH3G, TROAP, UPF3A, RPS19BP1, KIF11, UBB, NAA38, YPEL3, THAP7, BCLAF1, SYTL1, S100A11, ME2, CD81, COX17, EIF2S2, METRNL, EMP1, ZNF428, DNAJC8, KIF22, MCM10, EZR, CD27, MRPS15, GMPPB, ATG12, LPAR6, RPL9, SCAND1, PRC1, UMPS, IPCEF1, MCTS1, SLC25A40, NQO2, MBOAT2, MRTO4, PRR13, PARK7, WDR83OS, CCS, GON7, TRIR, ST3GAL1, TGOLN2, TPI1, CCDC34, USP14, CCDC25, PARP1, CSGALNACT1, PYURF, NEMF, FNBP1, OLA1, ZBTB1, COX7C, RPL8, COPS9, GPCPD1, XCL2, GADD45GIP1, OTUD5, SRGN, OGA, IRF1, TXNIP, METTL15, GSN, CCNL2, DECR1, C1QBP, NR1H2, ANXA7, ZNF207, ATP5F1A, ERBIN, GON4L, GPANK1, RCSD1, GLUL, KEAP1, COX6B1, ING2, SPC24, DIP2A, MIS18BP1, RPL26L1, MACROH2A1, ISCA1, HELZ, PLAC8, IL10RA, BCL11B, EIF1AY, STARD4, DRG1, NINJ1, KIF4A, BLOC1S1, MAP2K1, SGO1, SEC61B, STN1, BAZ1B, NUCB2, RPS24, LTB, SSNA1, ISG15, HSPB1, SYNCRIP, RABL6, ATP6V1F, CDC42SE1, RPL36A, ASH1L, PRR7, NXT1, CALCOCO2, CD164, CDK2AP2, HSPA5, MAF, HSH2D, PGGHG, GRAP2, FYTTD1, GPR65, ATAD2, IAH1, DCTN3, RHBDD2, RPL35, SAE1, PSMB6, AQP3, GINS4, IL2RG, PURB, CCDC127, RPS16, GALE, NHERF1, RPS15, PGM2L1, SCML4, ANKRD12, XPO1, SELENOK, H2AX, DYNLRB1, RAD51C, AURKA, RMDN1, LRRFIP1, TSPAN2, RPL13, HAUS5, COMMD6, PRR11, EIF3D, H1-4, CEMIP2, ZMYM2, RPL7, SHMT1, SEPTIN7, CHMP4B, S100A10, MESD, HINT1, RAB5C, FAF1, EEF1D, PNPLA8, ALDH6A1, ATP5F1C, TCTN3, TNRC6B, RAB29, TMEM219, MORF4L1, C16orf54, GPSM3, PSMC2, BAG1, LMNB1, TRAP1, RANBP2, MRPL52, DNMT1, POLR2J, BUB3, TOX, DNA2, STAT3, BRCA1, STUB1, STAT4, VSIR, RPSA, POLR1D, BUD31, RDX, SHISA5, ITM2B, FCMR, SOX4, NUF2, NAP1L4, ALKBH7, NFKBID, MPV17L, SNRPD2, NREP, MCM5, CANX, RPN2, TOMM22, C14orf119, CALM1, TALDO1, EEF2, SLC1A4, EPS8L2, ADAR, GRK6, CDKN2D, NUCB1, BORCS7, HJURP, TFDP1, MAZ, CPNE1, ANXA6, GAS7, CCDC15, PHPT1, SSH2, RPL32, TYROBP, UBE2C, RWDD1, COPRS, CSNK2B, AP1S2, RNASET2, SNRNP40, GTF2A2, TNFRSF18, ORC1, SLC25A12, CTDSPL2, UHRF1, APEX1, CYRIB, CCR7, NICOL1, DYNLL1, LSM2, ZNF367, SPCS2, NUP160, STOML2, UBE2E1, ANKRD36C, COX7A2, ICAM2, SEPTIN9, KLF3, POLD1, TPRKB, UNC93B1, FSTL4, RB1CC1, WIPF1, EID1, NOP56, MCRIP1, SIAH2, KRTCAP2, NELFE, APIP, ZGRF1, TUBA1B, CIAO2B, FUBP1, C12orf57, CD82, DYNC1LI1, EHD4, RPL17, GAK, NUP37, ZC3H13, VASP, IL4I1, NDC80, ANAPC11, MRPL27, VCL, RBX1, BST2, RAC1, ATP5IF1, GNB1, RNF181, GOLGA8B, ARID1B, ATXN2L, CXCR6, SDF2, SRPK1, MICOS10, SNAP23, TMSB10, MLEC, N4BP2L2, LSM6, CIP2A, ITGB2, SKP1, TOMM20, DAAM1, NDUFB2, BCL3, ARPC2, TSC22D1, RNF5, SRA1, RALY, SYTL3, TBCB, ACBD6, ITK, UBL5, CEP78, DEK, NUCLEOLIN, ZCRB1, NUDT14, MRPL17, U2SURP, NME1, BANF1, CDKN1B, HVCN1, KRCC1, LUC7L2, PSMD4, PRRC2C, LMNB2, NBL1, RAD23A, JPT2, INPP5D, MPPE1, FXYD5, SERBP1, TMEM167A, TMEM237, TMEM14A, RGCC, RPL28, EZH2, C1orf174, DYNC2I2, AURKAIP1, PLEKHG3, GNG5, CKS1B, FCER1G, HNRNPC, CDCA4, RPL18, SMAP1, MOSPD3, MBD4, EEIG1, RPS17, HNRNPA1, NUDT1, TADA3, NT5C, SEPTIN11, NDUFV1, IFI44L, KLRC1, PARPBP, ATP6V0A2, RNF220, NPM1, COX7B, S100A6, TSC22D3, PCNP, HMGN1, GNAS, TPX2, PNRC1, GZMM, SLA2, LYST, RAD23B, COXFA4, FIS1, HBD, SETX, PRDX2, PTRHD1, ABI2, CASP2, NDUFAB1, NUTF2, PHF19, ITGA4, NDUFB8, GET3, RGS16, ITM2C, CTSD, CEP295, WASHC3, TUBG1, COMMD7, CDK2, VPS37B, POC1A, AHI1, IL1R1, CTSC, ETS1, RPS4X, SOCS1, KRT81, TBCC, PTBP1, DNAJC7, SPDL1, TRADD, KIF2C, ZNF706, TSR3, RPL36, SMG1, MRPL41, SDC4, SUMO1, RANBP1, TMUB1, ITGB7, AIP, MACF1, PRPF4, ICAM3, LITAF, CD37, SKIL, PRXL2C, NCOR1, C21orf58, RPL4, RTCB, EIF3K, ANKRD36, CD55, PSMB1, KLF4, ARL3, HNRNPU, ATP5PD, AKIP1, IL13, XRCC5, RNF213, HDDC2, ATP5F1B, CIDEB, STMN1, FOS, RPS27, POLR2D, UBE2S, KLF6, HCFC1, KMT2E, POLE4, DERL1, SAMD3, EBP, MAD2L1, YBX3, MT-ATP6, LSM14A, LAGE3, CRBN, HTATSF1, SOD1, SH3KBP1, ZFP36, UQCR11, SMYD2, CORO1A, UBAC2, UQCRC1, CREM, YWHAE, NUDT4, FXYD1, KIF23, BIRC3, UBE2L3, PSMB2, PGK1, LAMTOR2, CCDC107, HSP90B1, MRPL9, MYADM, TAF1D, SLC16A3, RAB18, UBE2I, UQCRFS1, RIPOR2, OXCT1, NFAT5, ABHD3, TAGLN2, DLGAP5, UBE2N, MT-ND6, ARL6IP4, SLC7A6, SINHCAF, MT-CO3, CDC42SE2, HM13, NSMCE2, B4GALT1, STK17B, SPPL2A, TNFSF14, PFKFB3, C1orf162, RHOC, PSMA3, NDUFB7, CD84, RIN3, ACYP1, PIM2, MSH6, CD99, MRPL11, RPL29, SVIL, PHYKPL, NFATC1, MAP1LC3B, TMEM106C, TNFRSF1B, TENT5C, PRR5, LDLRAD4, HLA-C, CCDC167, EIF4G3, SETD5, HIGD2A, GDI2, NOAZFP, CEP57, NCBP2AS2, ANKRD36B, HNRNPR, VDAC1, CDC123, LAPTM4A, GIMAP2, SSBP1, IER2, ATP6V1H, COPE, ACP1, SELENOH, PLEKHO1, UQCC2, MYH9, CNBP, SGK1, ABRACL, LMO4, ATG3, CD53, CARHSP1, TUBB, HMGB3, SNX2, RGS2, ATP5PB, UBE2Q2, COX5B, CXCR3, TCEA1, ARID5B, IQGAP1, CSK, HPRT1, MPC2, CTCF, EEF1E1, PTGS2, FAU, PSMG1, MCM7, LAMTOR1, NDUFA8, SPATS2L, SMARCA5, DUT, TSC2, RASGRP1, SNRPN, ARLN, MYL12B, PPP1R35, HDAC1, BARD1, MTIF3, WEE1, TOPBP1, JAML, DDX3Y, ACAP1, CALM3, ACADM, TOP2B, CHMP1B, RRM1, MIEN1, ARHGAP27, SLC25A39, THOC5, POLE, CD3D, YWHAQ, ADD3, FKBP3, TK1, STMN3, CENPQ, SLFN13, PRKAR1B, LSM3, HPF1, KDELR1, MIDN, EPS8, CCNE2, SERTAD1, PTOV1, CAMTA1, PBK, JTB, RBBP7, NUP62, CORO1B, APP, CDS2, CCT2, NFKBIA, LAT2, MYBL2, LST1, PDE4D, TNFAIP3, HMGB2, RGS9, NR4A1, SLC38A2, UQCR10, ATP5MC2, TMIGD2, VPS26B, GOLIM4, BLOC1S2, MTF2, STOM, GADD45G, CNTRL, SMC2, MRFAP1, TCOF1, ELF2, FDFT1, ADGRE5, TMX1, MBNL1, PTMA, TAF12, CHI3L2, CIB1, RAC2, GIMAP4, POLD2, STMP1, LRR1, ZNF331, HSPD1, MYO19, UBXN2A, LDHB, KLRF2, CCDC50, NMI, LYAR, DYNLT3, RPS18, TAPBP, ZWILCH, PPP1CA, SPTSSA, MCM6, KNTC1, RSRP1, ANXA5, EIF1, TTC39C, CEBPB, JUNB, ATP5MG, CYREN, BSG, DARS1, GPR68, TNFSF10, SMIM26, COPS4, OTUD1, MTCH2, CKS2, RBM8A, CD52, DDX11, PAK2, PRPF6, SSBP3, AARS1, ZBTB7A, PSME2, SH2D1A, FN3KRP, CCL20, CDCA3, DZIP3, IPO5, NPDC1, SMAP2, SMARCB1, SYNE2, CPSF6, UBE2L6, TRAPPC6A, SNRPB2, THAP11, S1PR3, PSMA4, WASF2, MEAF6, CYBA, GPRIN3, CCNB2, RASGRP2, CD96, NDUFV2, HERC1, UBR7, CYTIP, GMPS, OCIAD2, MIF, BRD3, FANCG, SUB1, PLK4, TRAF5, MYO1F, DIAPH3, CD3E, LDHA, CRYBG1, ITGB3BP, ANGEL2, ACTB, RNASEH2B, CDKN3, YWHAH, PABPC1, CST3, NDUFS6, ITGB1BP1, PPP2R5A, HIKESHI, CST7, TMEM123, NDFIP1, CLEC2B, SNRPB, OXNAD1, JPT1, IDH2, IL2RA, TOP3A, AKR7A2, MT-CO2, RAB4A, GADD45B, PCSK7, LRRFIP2, RNF145, NBR1, BRK1, DCK, BAZ1A, COX14, PDLIM1, MATN2, SEC61G, ARFGAP3, DNAJC19, NUBP2, KLRB1, PTPN2, SLC7A5, ATOX1, CISD1, RRAS2, PIM3, MRPL39, RPL39L, LGALS1, GSTO1, WNK1, OSTF1, MRPL16, CAPN12, SEM1, TMEM11, MRPS18C, MLH1, JOSD1, CENPU, FMC1, ITGB1, CTSA, EBNA1BP2, NASP, CITED2, NCAPG, RCCD1, HSD17B10, PSIP1, CLSPN, MT-ND4L, PIP4K2A, PHTF2, GRAMD1B, BAX, KIF14, SKA2, RPS20, CEP350, SNRPF, SPRY1, NCOA4, SRP54, SURF4, CCDC28B, MRPS21, G2E3, PPP1R7, MYC, KLF13, UBE2D2, RPL5, CHID1, STK17A, UFM1, CHP1, EIF4E2, CHMP2A, TIMM13, MRPS18B, CDT1, PSMD2, SERF2, DNAJC9, TTI1, LUZP1, RPA1, NFATC3, SPINK2, STAG3, TAMALIN, GYPC, RPA2, CYFIP2, STARD7, UBE2F, DOCK2, GCHFR, TNFAIP8, VRK1, COLEC12, PRDX3, HMGB1, CD300LF, CD44, LSM4, DUSP1, LGALS3, LSP1, MRPS7, POLQ, CCT3, WHAMM, DEPDC1B, CYSLTR1, TMEM109, NCAPG2, RBL1, NDUFA11, ZNF714, LRPAP1, MTHFD1, SRSF9, PMF1, PMVK, BBLN, PLP2, DPYSL2, MTRFR, LBR, NDUFS2, ARRB2, VPS28, CHEK1, PRIM2, HMMR, MBP, TCF19, PPP1R8, OS9, TRAPPC1, MCM2, CHD3, COX6C, PBDC1, WBP2, KLF2, CCNG1, G3BP1, NUDT15, PCBP1, NDUFB3, RTRAF, DDX39A, PBRM1, SNU13, EIF4A3, PWP1, HERC5, NOP58, BEX3, SLX9, HMGA1, TP53, MAP7D3, CDIPT, NDUFB1, EXOSC7, PSMA7, CAP1, PFDN2, FXYD7, CDC42, PTGES3, IVNS1ABP, ACTR3, CXXC5, PKIB, BRD2, MATK, RPS25, TRIM28, ENSA, PSMB8, RMI2, SCN1B, MRE11, F2R, BRCA2, FAM50A, RPS28, TPT1, HLA-DRB1, SNRPG, FAM177A1, CA5B, RHOA, SHCBP1, ZNRD2, FUS, DNAJC3, PSAP, TRA2A, NPIPB5, TSEN54, MCM8, CCNH, NDUFB4, PITPNC1, CHURC1, POMP, RSL1D1, NCAPD3, CRIP1, PDE4B, SOCS3, PSMA6, CDCA8, PLSCR1, CIT, SMC3, ACOT7, PHIP, LAMTOR4, ZNHIT1, PDIA4, ING4, NSA2, DUSP2, VEZT, H2AC20, IL2RB, MTAP, DALRD3, CDK1, GUSB, DERA, CNN2, MZT1, HOPX, PAIP2, ALDH16A1, TMEM245, SH3BGRL3, H2AZ2, BIN1, MCUB, B2M, HCST, MED28, ZDHHC4, NLRC5, RPL11, UXT, TOMM7, RPS6, GRB2, AIF1, YARS1, CHTF18, SNRPD1, RPL10A, RPL19, RAB7A, TMEM263, FSD1, SLC3A2, CDC45, SF3B6, CCR6, IFI16, PLIN2, DYNC1H1, MCM3, PAFAH1B3, C1orf35, PTMS, CKAP5, RPS2, ILF2, CALR, MT-ND4, MZT2B, XCL1, TMOD3, CARD19, BTF3, ARHGAP10, UQCRB, NDUFB5, LAMP2, RPL23A, MTHFS, SARAF, HLA-DQA1, COX20, VAMP5, TMEM273, AHCY, THRAP3, MPC1, KLHDC3, RPS13, FOXM1, RBM3, KGD4, HADH, MT-ND3, GINS2, CALU, HK1, GIMAP7, WDR90, PSMD14, SRGAP3, TCF7, CCNB1, HMGN2, COPZ1, CEP55, H4C3, AP2S1, RPL35A, APMAP, CKAP2L, EIF5A, ACTL6A, ODF2L, WDR1, MYL12A, THOC1, ACTG1, DSN1, MKI67, UGGT1, SUPT4H1, GLRX5, H1-5, MRPS12, FABP5, ERG28, LNPEP, CPNE7, PRMT2, SDCBP, ATP5ME, SUZ12, PPP1R11, RALA, RAP1A, RAB5A, KHSRP, ATIC, CTSW, YY1, PSMA5, SEC11A, EIF6, PPP1R14B, RPL22, TRAT1, RPS3, CMC2, EXOSC9, RPS27L, RNASEH2C, LIMD2, CSTB, HNRNPH3, ECT2, ENY2, RPS10, ASPM, BRD7, TNFRSF25, PFDN6, RBM25, ASF1A, AAK1, TSTD1, CFL1, ADAM19, FDX1, MSH2, PUF60, ELAVL1, SH3BGRL, SS18L2, PSMG2, NDUFA12, H1-10, ADPRS, IFI27L1, RPL27A, PYCR2, DTL, ARHGAP45, CENPH, DNM1L, CHRAC1, FUT7, USP1, LAMP1, FTL, TOP2A, CD2, MAP2K2, CDCA5, PSMA2, CHD1, ZDHHC13, SNX10, CISD2, GPR155, RPS21, PTTG1, MFNG, FNBP4, NDFIP2, GNL3, BZW1, HNRNPK, RNF168, RCBTB2, SLC25A5, TECR, RAB1A, ASH2L, DLL1, UBA2, APOBEC3B, EIF3E, CCT5, MTPN, PPAT, PPP4C, STAG1, H3-3A, GRN, PHB1, ACAA2, CAMK1, CAT, TTC14, SRSF10, RCC1, USP15, HDGF, COMMD8, AKAP13, GNB4, MAGOH, TMEM14B, MVP, PDS5B, ERH, MRPL44, RHOB, AREG, PPIG, SUGT1, BTG3, SCCPDH, RPS3A, PPA1, TNFSF11, FANCA, FANCL, BLM, ATAD3A, MOB4, BCAS2, HAUS1, SSR4, SPINT2, GLIPR2, VDAC2, SNX9, RGS19, COA4, YWHAB, CNOT1, SETD2, SF3B5, TACC3, CENPW, STK38, TTN, UBC, PSMC3, DGUOK, DKC1, CLN8, ALDOA, NFKBIZ, GRAMD1A, NEDD8, DCXR, RHOF, C12orf75, TRAPPC2L, FLI1, SF1, CRIP2, MDH1, RGS1, PDCD10, ARPC5L, FIGNL1, ZNF683, MRPS16, MRPL34, DHRS7, NCF4, ABHD17B, PIK3IP1, ZBTB16, PCNA, HECTD1, SON, ARRDC2, ITM2A, HSPA9, NSMCE4A, CACYBP, LRBA, PPP1R18, PRPSAP1

Column: kyad007_suppl_Supplementary_Table_S2.xlsx-Core_ILC_subsets-Supplemental_Table_2_ILC_signatures_used_for_Gene_Module_Score_analysis
Genes (114): MAD2L2, IKZF3, RAB5IF, CA5B, PLAC8, DGKA, MCUB, SH2D1A, DOK2, CD8A, ARL4C, CD247, SAMD3, PLEKHB1, CYBA, CD226, PRR5L, ACTN1, KCNA3, PIP4K2A, LITAF, CHMP7, LBH, MTSS1, BCL11B, RAB29, VIPR1, PITPNC1, DGKD, BTN3A1, GABPB2, GZMM, ARPC5L, TGFBR3, APOBEC3G, CTSW, PLEKHG3, COMMD5, ITGB2, PASK, SFXN1, RAB11FIP4, AGTRAP, FCRL3, ADTRP, ITGAM, CD27, MYO1F, FBXO44, CD4, SIT1, C12orf75, CASP8, ADAM8, MYBL1, PPP2R5C, LEF1, SH2D2A, RNF166, C1orf174, CD3D, TNFSF8, PAXX, PARP15, SH3BP2, ZBP1, STMN3, TMEM116, PXN, CD5, HDDC2, CD3E, ARMH1, SAR1A, GABBR1, UPP1, LYAR, SIRPG, CD8B, RCAN3, LAX1, BIN2, MSL3, SYNE2, CCR7, ISG20, LINS1, AIF1, PPP3CC, CYTH1, SP140, CAPZA1, CD6, SIRT2, RAP1GAP2, SELPLG, ZAP70, ITGAL, EDEM1, PPM1L, ARHGAP26, IL18RAP, ZNF101, LDLRAP1, APBA2, SUSD3, JAKMIP1, MAL, FLNA, CD3G, CD300A, FASTKD4, PLEKHA1, HLA-F

Column: kyad007_suppl_Supplementary_Table_S2.xlsx-Core_ILC_subsets-Unnamed_1
Genes (79): IL33R, SCART1, ZP1, RGS18, GAP43, GMPR2, KLRG1, ANXA2, NTRK1, PDCD4, ADAM19, ERN1, CD200R1, MAF, TNFSF10, S1PR2, CAPN2, IL2, A2M, HPGD, OPTN, CD40LG, HLA-G, MAPK13, S100A10, IL17RB, HPGDS, STK4, GLRX, TMEM60, KRT1, ANXA1, HLA-C, PPARG, GRK5, PTGER2, IL10RA, CSGALNACT1, TCEA3, GATA3, UTS2, TMEM273, ROGDI, FSTL4, DGKH, TLE4, AK5, CD84, SLAMF1, NHSL2, LMO4, PKIB, TNFRSF19, IL9R, MSRB3, PNMT, CCR2, LGALS1, TRAM1, PTGDR2, TESPA1, CHDH, CDC42EP3, MBOAT2, FFAR3, NDFIP2, TNFRSF9, MYH9, IFIT3, LTBP4, KIAA0040, PDLIM5, CCDC167, ANXA5, KLF5, PLAAT3, IL13, IQSEC1, LGALS12

Column: kyad007_suppl_Supplementary_Table_S2.xlsx-Core_ILC_subsets-Unnamed_2
Genes (346): IKZF2, ELOVL5, ARK2N, MVB12B, DOK7, DUSP4, PRKAR1A, BHLHE40, DYNLT3, TYK2, GPAT4, PHKB, PNP, IL23R, CA13, CXCR6, BTG2, TIPARP, PHLDA1, KLHL6, GBP4, MBOAT7, CLSTN3, HLA-DRB1, POR, PIM3, BRD1, ARHGEF7, KLRF2, GAPDH, LTB4R, PLPP1, LTAP1, DCAF11, TLE1, LACC1, LPIN1, TOX, LDLRAD3, GDE1, SF1, RANBP2, PRR5, ISOC1, RNF11, NCR2, MPZL1, TPM4, RNF139, HPS3, SPRY1, TGM2, C5orf15, CCR6, NR4A2, NFU1, RASSF5, LAIR1, AFAP1L1, SKIL, FUS, EOLA1, ASB2, P2RY10, FUCA1, JMY, TMIGD2, PABPC4, CXCL8, MPG, CTR9, TEX30, PHF1, SACM1L, SPART, SLC35E1, KDSR, FUCA2, BZW1, HSD17B4, LIMD1, KTN1, ABHD15, SYS1, CD74, DOCK5, BST2, MAN2A2, TGIF2, FYCO1, HDLBP, KDELR1, SKAP2, C3orf52, PLSCR1, TANK, RALB, ATP1A1, CAT, HINT3, UBAC2, FNBP1, STK26, PAPSS1, GOLM2, SAXO6, KIT, TAGLN2, LIF, GRAMD1B, KLHL18, SYNGAP1, STAT3, TPT1, MED21, CCL20, AP2B1, TBC1D17, NR4A3, CD58, RCAN1, VWA5A, ARF4, PRMT9, PAK1, NFYC, ICOS, TDRKH, DHX9, KDM4C, GPR68, SMCO4, POMT1, IL4R, LPAR1, FURIN, PRNP, REPIN1, MAPKAPK3, HADHB, CDC37, IFNGR2, SDC4, TIAM1, PECAM1, RORA, NABP1, ENG, IL1R1, NOTCH2, NRP1, CLIC5, TNFSF13B, RORC, ELOVL6, ORAI2, VEZT, ENPP1, PWWP3A, TBC1D31, GALC, KRT86, DAP, SGK1, SLC6A6, IL4I1, CSDE1, TLR2, SVIL, ANKRD10, NDRG1, STARD10, SELENOS, GNAS, CSNK1G3, ABCC1, HHEX, CD300LF, HLA-DPA1, GYG1, AIG1, LEPROT, MATN2, CD44, SRGAP2, PCDH9, ETV6, TMEM164, LTA4H, ZNF404, CRTC2, LAYN, IL17RE, ATP8B4, SLC41A1, ELAPOR1, PFKFB3, SPN, TNF, ETFA, PRAM1, PLAUR, RIPK2, CA2, NMD3, SPTLC3, LZTFL1, CPNE7, METTL21A, EML4, RAB37, PPP1R10, PLXDC2, KRT81, ALDH3A2, S100PBP, KLF11, RAB8B, CTSH, MACROH2A1, IPCEF1, SDCCAG8, LEKR1, BCL2A1, SLC1A4, ADAM28, ADAM10, CD96, CHD4, AMPD2, PTGER4, SLC4A10, ALDOC, NDEL1, NINJ1, BLVRA, TSPAN4, AQP3, HLA-DQA1, HLA-DRA, EIF1B, RAB11FIP1, LDLRAD4, G3BP1, CTNNB1, BCOR, SMOX, IRF2BP2, LPXN, JAML, INSIG2, PSEN2, CXXC5, EEF2, ST3GAL1, HACD2, GGT1, PHACTR2, METTL9, HERPUD1, EIF4G2, NCOA7, RARA, AHR, HSP90B1, ABCB1, NCF4, RBPJ, LRRC41, GLB1, PTGS2, PLCB4, TACC1, CNDP2, UNC119, CHKA, RIPOR1, HIVEP1, TNFSF11, TP53I13, MFGE8, DHRS3, ATF3, CSF2, IGFBP4, ENO1, IFI44, SLC16A3, EPAS1, PDE4B, SNX10, PIK3CD, DUSP6, PPP2CA, HNRNPH2, CEACAM1, CREG1, HNRNPM, DLL1, LRP1, PLD1, FAM167A, PTPN22, CERS4, ARHGAP10, IFT57, ANP32E, CMTM6, HLA-DRB5, F13A1, ZNF331, DUSP22, GSN, RHOC, TP53INP1, VEGFA, HLA-DMA, ARL4A, MAP3K8, SETD9, TNFSF4, YWHAH, IRF4, ZNF778, TRIM39, HIF1A, BACH1, AHRR, RETREG1, MYADM, HLA-DQB1, ST7, INPP1, DUSP16, CASP3, STAM, VDAC1, NXT1, CD81, TNS3, VMP1, NUDT14, PABPC1, ZFP36L1, HDAC9, FES

Column: kyad007_suppl_Supplementary_Table_S2.xlsx-Blood_ILCs-Supplemental_Table_2_ILC_signatures_used_for_Gene_Module_Score_analysis
Genes (125): TNFSF8, CBX7, NDUFS2, LRRC8D, GCFC2, RPL11, LCK, CYB561D1, RGS10, TLR1, FCGRT, IDH3B, TMEM42, IL21R, TRAF3IP3, PNN, CD3E, NUCB2, APEX1, CCM2, LINS1, TMEM204, CD4, JADE2, RPL31, CORO1A, ACTN1, EVL, IMPDH2, ZNF101, DPH7, RESF1, CAMK4, ADARB1, AIF1, GATD1, LEF1, EPHX2, GRAP2, CHMP7, SFI1, RPL30, RCAN3, STMN1, ZNF181, RAC2, ZBTB17, RPL18, VAMP1, CD27, SIRAL2, RPL19, LDLRAP1, SIT1, IL24, CD3D, APBB1IP, LBH, CD6, MAP4K4, PIK3IP1, RPS3, SH2D1A, STK38, SUSD3, FCMR, SRPK2, CD3G, EDEM1, USP3, DGKA, RPS5, LCLAT1, NXPE3, CMTM7, MMS19, IRF3, RPS2, SKAP1, DENND2D, CDC42SE1, RPS4Y1, IL16, ISG20, GABPB2, TRDMT1, TMEM106C, SMC4, TMSB10, RPS6, SIRPG, PLCB2, TACC3, RPS16, RPS18, RPL32, CCR7, TRABD2A, RHOH, EIF2D, MAL, TBC1D10C, NAE1, CD8B, OGT, HDDC2, CLEC2D, TULP4, RPS13, CNTRL, MAD1L1, BIN1, FYB1, KCNA3, TSLIG1, ARHGEF1, COTL1, PRKCB, TCP11L2, RASGRP1, CD5, EEIG1, CRLF3, UBASH3A, RTKN2

Column: kyad007_suppl_Supplementary_Table_S2.xlsx-Blood_ILCs-Unnamed_1
Genes (69): CD48, KLRG1, PAQR8, ANKRD52, PKIB, PTGER2, METTL5, PDCD4, NIBAN1, PIGC, A2M, GMPR2, ANXA5, TESPA1, GRPEL2, S100A6, P2RY8, HPGDS, SLC61A1, NHSL2, MAPK13, CD200R1, CRIP2, ZNF397, PLEKHG3, GALT, FCRL3, DGLUCY, KRT1, PTGDR2, CCR2, PSMB5, VIRMA, MSRB3, ATP8B2, KLRB1, TMEM273, NCR3, TRIM21, AMPD3, MT-ND5, SYTL1, MAF, PPOX, FDFT1, GLIPR2, DECR1, GATA3, RNF214, NSMCE4A, UBL7, PRR5L, ITGB1, TNFAIP8, CD40LG, LPAR6, HPGD, TMEM60, RPLP0, IL32, TNFSF10, AHNAK, LTBP4, IL10RA, S100A4, ANXA6, TMBIM1, ANXA2, RPN1

Column: kyad007_suppl_Supplementary_Table_S2.xlsx-Blood_ILCs-Unnamed_2
Genes (77): SMYD3, NKIRAS2, PIH1D1, CLIC1, CARD19, TRABD, EPHA4, RRBP1, CTSW, MCRS1, SMDT1, GRAMD4, GIMAP6, CDKN2D, ALDH3A2, MYO1F, SH2D1B, RASSF1, NVL, SP1, TEX264, ACP1, TSPAN18, ABCA7, COPB2, CTDSP1, IFITM1, EFHC2, SIGIRR, TSPAN32, CUTC, ARHGAP15, PLD3, C12orf75, PSMC5, SH3BP2, PRAM1, MADD, NHERF1, INPP4B, PCED1B, FCER1G, LGALS1, METTL23, RER1, ACVR2A, CRBN, SLC39A10, ITGAM, SMIM7, TNFRSF4, ITGAX, ARK2C, NT5C, C1GALT1, IFITM2, METTL3, SPECC1, IL2RA, CNOT8, POLR3C, NAALADL1, CD7, TMEM123, CD226, HSH2D, TSNAX, THEMIS2, TIMP1, CALM2, HOPX, DOP1B, IFITM3, APOBEC3G, CARNS1, LTA4H, CD300A

Column: kyad007_suppl_Supplementary_Table_S2.xlsx-Circulating_vs_tissue_ILCs-Supplemental_Table_2_ILC_signatures_used_for_Gene_Module_Score_analysis
Genes (169): TGFBR3, HLA-E, CFAP97, SH3YL1, CD28, SUB1, LSM4, SYNE2, IL32, AGTRAP, LPAR6, BIN2, BTN3A1, CRIP2, SH3BGRL3, GRAP2, CYTH1, SPTBN1, MFHAS1, IL6R, HLA-F, SIRT2, MYBL1, MYO1F, DOK2, IL18RAP, JPT1, S1PR1, TUBA4A, RAB11FIP4, EEIG1, CD300A, PSMD7, NOP53, S100A6, P2RY8, RAB29, ICAM3, MTSS1, ARPC5L, PIP4K2A, CA5B, GZMM, PPM1L, DGKD, S100A11, TRAT1, TSPO, SSNA1, PXN, ZAP70, ADAM8, LDHB, ZYX, IFITM2, TACC3, HDDC2, CSTB, SERINC5, ATP5PD, PLEKHG3, GDPD5, LITAF, SORBS3, COMMD5, PPP3CC, SNU13, FBLN5, FAM110A, AIMP1, LAX1, ITGAL, PLEKHA1, CIB1, CASP8, RAC2, GPR171, RAP1GAP2, ATG9B, CORO1A, PRR5L, DPH7, RNF166, PAQR8, JAKMIP1, CTSW, HMOX2, UPP1, PLAC8, OTUB1, CD8A, ITGB2, RAB5IF, RCBTB2, CD226, ADSL, LAPTM5, H1-3, NPDC1, EMB, TRADD, MYC, FBXO44, SEC11C, MYL12A, ARHGAP15, PITPNC1, SH3BP2, ARHGAP26, IKZF3, APBA2, LBH, GLIPR2, GSTK1, PPIB, TEX264, ENO2, STING1, ITGAM, EMP3, ARHGDIB, PPP2R5C, FTL, ATP6V0E2, ARHGDIA, POLE4, S100A4, NPC2, SH2D2A, ARPC2, ISG20, AURKAIP1, PAG1, FCRL3, SH2D1A, CAP1, PDCD5, C1orf174, APOBEC3G, FLNA, SELPLG, RABAC1, NDUFB9, HIGD2A, ATP8B2, TSC22D4, ZBP1, C12orf75, UBQLN1, SELL, R3HDM4, TRABD2A, C1orf162, SP140, VSIR, CCDC124, MAD2L2, PARP15, CYBA, PAXX, ARL4C, CRBN, SAMD3, LYAR, GLIPR1, SAR1A, CWC15, CAPZA1, CD247

Column: kyad007_suppl_Supplementary_Table_S2.xlsx-Circulating_vs_tissue_ILCs-Unnamed_1
Genes (307): IRAK3, BTN2A2, AFF1, PRMT9, CD83, RLF, FOS, DUSP10, IVNS1ABP, BIRC3, IFNGR2, DDX27, GABPB1, DDX3X, NFKB2, FOSB, RASA2, NXT1, PPP1R15B, EML4, SYNGAP1, TSPYL1, MAFF, INTS6, FSD1, EIF1B, CLIC5, PHLDA1, PIM3, FAM53C, THBS1, SFPQ, SRGAP2, IRF4, HLA-DQA1, SYS1, PPP2CA, ST3GAL1, ZNF10, SETD9, ODC1, KLF6, HLA-DQB1, ZNF331, CHKA, CDKN1A, ZNF778, NABP1, NFU1, B3GNT7, RHOB, STX11, TRIM39, CCNT1, TACC1, SOCS3, DENND4A, HLA-DMA, PPIL4, MAN2A2, VIM, PFKFB3, LIMD1, NFKBIA, CHMP1B, SLC35E1, EMD, GALC, KMT2E, PSEN1, TLE1, GNAS, DCTN6, GPAT4, BCL3, CXCL1, TNFAIP3, TOB2, FURIN, JUN, NAMPT, EVA1C, CEACAM1, ATF3, PNRC2, ARL5B, WSB1, STAT3, SIPA1L1, NFE2L2, PTGS2, TMX4, STARD10, BHLHE40, AIG1, ATP1A1, CRTC2, ARF4, AHI1, SPAG1, ATF4, ETV6, RANBP2, CDK16, SRSF3, PRKCE, PTGER4, AMPD2, HDLBP, CXCR6, BABAM2, MIDN, PLAUR, CD44, TGIF2, RARA, RNF19A, LPIN1, DUSP4, RIPK2, LMNA, TAF1D, P4HA1, EEF2, BCOR, CXCR4, RNF139, INPP1, PPP1CB, PHF1, ARHGEF7, NR4A3, SNX9, GNL3, RBBP8, SVIL, ZFP36, ZSCAN18, CHD4, PLK2, G3BP2, ELOVL5, EIF4G2, HLA-DRB5, MAP2K3, TRA2B, HLA-DPA1, G0S2, RIPOR1, RAB11FIP1, NINJ1, HNRNPU, BACH1, SF1, HIPK1, CYGB, PDE4A, PNRC1, NOTCH2, DUSP16, ELL2, SLC19A2, PRNP, SDC4, RNF103, FNBP1, IRF2BP2, ASB2, FILIP1L, PHF20, CSPP1, NR4A1, PPP1R10, CHD1, CLK1, CCNL1, KLF4, TCP1, ZFAND5, MAP3K8, GPBP1, SMOX, IFRD1, GOLGB1, CXCL8, CORO1C, JMY, CD69, ALG13, ZNF404, RASA1, NFKBID, RGCC, KLF10, P2RY10, EZH2, GNA13, RASSF8, KLHL6, EZR, ACSL1, YPEL5, HHEX, CYCS, GNA15, SAMD4A, BTG2, NAF1, MBOAT7, BCL2A1, REL, ARRDC2, CSF2, CSNK1D, SLC16A3, CREM, MCL1, KPNA2, DUSP1, RHBDF2, HLA-DRB1, JUNB, VEGFA, FUS, HIVEP1, PDE4B, FOSL2, DLL1, ZNF165, PUM2, ANKRD28, KDM6B, JCHAIN, TPT1, HSP90B1, APLP2, JOSD1, RGS16, SOS2, SMARCA2, STAM, RGS1, SAMD4B, NFKB1, ZNF326, MYADM, TBC1D17, NR4A2, SEC14L1, RNF11, RBKS, HILPDA, BCAS2, SPTLC3, TIPARP, NASP, HLA-DRA, SENP2, PPIF, RAB8B, EIF4A3, IL4R, NDEL1, TSC22D3, CNN3, MEPCE, ILDR2, PLK3, CXCL2, NFIL3, PPP1R15A, PABPC1, GLB1, GADD45A, MORF4L2, DOCK5, CD58, TNKS, LDLRAD3, GABARAPL1, PAK1, SEMA4A, GEM, FAM177A1, PABPC4, SLC41A1, ZBTB10, ID1, SPOCK3, CSRNP1, NUP98, RELB, RORA, EPAS1, HERPUD1, ABCC1, HIF1A, CSRNP2, YBX3, OAT, PAF1, SMAP2, BRD1, NFKBIZ, TAGLN2, AREG, ICAM1
